Gene lists read by software from the paper's tables and supplementary files (Rummagene). Names were converted to human gene symbols, whatever the organism studied; row order is not kept.

Genes (10): ATP5PF, F10, F11, F12, F2, F3, F5, F7, F8, F9
Column: sensors-25-02772.nxml-Table_2-Function

Paper: PMC12074511
